Paper: PMC9103331 (part 6 of 6)
Gene lists read by software from the paper's tables and supplementary files (Rummagene). Names were converted to human gene symbols, whatever the organism studied; row order is not kept.

Column: 12967_2022_3424_MOESM10_ESM.xlsx-p_value-gene_a; 12967_2022_3424_MOESM10_ESM.xlsx-mean-gene_a
Caption: ligand–receptor interactions in various subclusters originating from ECCA tumor and paratumor tissues (Additional file **10**)  Additional file 10. Table S8. The receptor-ligand interactions
Genes (372): ACKR1, ACKR2, ACKR3, ADCYAP1, ADGRG5, ADGRL1, ADM, ADORA2A, ADORA2B, ADORA3, ADRB2, AGRP, ALOX5, ANGPT2, ANXA1, APP, AVP, AXL, BMP2, BMP7, BMP8B, BTLA, C3, C5, C5AR1, CADM1, CALCB, CALCR, CCL11, CCL19, CCL2, CCL21, CCL22, CCL24, CCL25, CCL3, CCL3L3, CCL4, CCL4L2, CCL5, CCL7, CCL8, CCR1, CCR10, CCR2, CCR3, CCR4, CCR5, CCR6, CCR7, CCR8, CCRL2, CD160, CD1D, CD2, CD200, CD226, CD27, CD28, CD40, CD40LG, CD44, CD46, CD47, CD48, CD52, CD55, CD6, CD70, CD72, CD74, CD80, CD96, CD99, CDH1, CEACAM1, CEACAM6, CEACAM8, CLEC2B, CMKLR1, COL11A1, COL11A2, COL12A1, COL13A1, COL14A1, COL15A1, COL16A1, COL17A1, COL18A1, COL19A1, COL1A1, COL1A2, COL21A1, COL22A1, COL24A1, COL26A1, COL27A1, COL28A1, COL2A1, COL3A1, COL4A1, COL4A2, COL4A3, COL4A4, COL4A5, COL5A1, COL5A2, COL5A3, COL6A1, COL6A2, COL6A3, COL7A1, COL8A1, COL8A2, COL9A2, COL9A3, COPA, CORT, CRLF2, CRTAM, CSF1, CSF1R, CSF2, CSF3, CTLA4, CX3CR1, CXADR, CXCL1, CXCL10, CXCL11, CXCL12, CXCL13, CXCL2, CXCL3, CXCL5, CXCL8, CXCR1, CXCR2, CXCR3, CXCR6, DLK1, DLL1, DLL3, DLL4, DPP4, DSC1, DSC2, EDA, EFNA1, EFNA2, EFNA3, EFNA4, EFNA5, EFNB2, EGF, EPHA1, EPHA2, EPHA3, EPHA4, EPHB1, EPHB2, EPHB3, EPHB4, EPHB6, EPOR, ERBB3, ESAM, F10, F11R, FAM3C, FAS, FBN1, FCER2, FCGR2A, FFAR2, FGF17, FGF18, FGF2, FGF7, FGFR1, FGFR2, FGFR4, FLT1, FLT3, FLT4, FN1, FPR2, FPR3, FZD6, FZD7, FZD9, GAST, GDF11, GDF9, GH1, GHRH, GNRH1, GP1BA, GPR19, GPR25, GPR37, GPR37L1, GPR42, GPR75, GRIN2D, GRN, HCRT, HGF, HLA-A, HLA-B, HLA-C, HLA-DPA1, HLA-DPB1, HLA-DQB2, HLA-DRB1, HLA-E, HLA-F, HLA-G, ICAM1, ICAM2, ICAM3, ICAM4, ICOSLG, IDE, IFNB1, IFNG, IFNL1, IGF1, IGF2, IGFL2, IL13, IL15, IL16, IL1B, IL6, INSL3, JAG1, JAM2, JAM3, KIR2DL3, KIT, KLRB1, LAIR1, LAMA3, LAMC1, LAMP1, LGALS9, LGR4, LILRA4, LRP1, LRP5, LRP6, LTA, LTBR, MADCAM1, MDK, MERTK, MET, MIF, MMP2, MST1, NAMPT, NCR3, NECTIN1, NECTIN2, NGFR, NMU, NOTCH1, NOTCH2, NOTCH3, NOTCH4, NPPA, NPR1, NPR2, NPR3, NRG1, NRG2, NRP1, NRP2, NRTN, NTRK1, OMD, PDCD1, PDGFB, PDGFRB, PECAM1, PF4, PGRMC2, PLA2G2A, PLAUR, PLD2, PLG, PLXNB1, PLXNB2, PLXNC1, PODXL, POMC, PPBP, PRL, PROS1, PTGER3, PTGIR, PTHLH, PTN, PTPRC, PVR, RLN1, RLN2, RSPO2, RSPO3, SAA1, SCGB3A1, SCT, SELE, SELL, SELP, SEMA3E, SEMA4A, SEMA7A, SIRPA, SPN, SPP1, TBXA2R, TEK, TFF1, TFRC, TG, TGFB1, TGFB2, TGFB3, THBS1, THY1, TIGIT, TIMP1, TNF, TNFRSF10A, TNFRSF10B, TNFRSF10C, TNFRSF11B, TNFRSF13B, TNFRSF13C, TNFRSF17, TNFRSF1A, TNFRSF1B, TNFRSF6B, TNFRSF8, TNFSF10, TNFSF11, TNFSF12, TNFSF13, TNFSF14, TNFSF15, TNFSF18, TNFSF4, TNFSF9, TSLP, TTR, TYRO3, VCAM1, VEGFA, VGF, VSTM1, VTN, VWF, WNT1, WNT2B, WNT3, WNT4, WNT5A, WNT7A, XCL1, XCR1

Column: 12967_2022_3424_MOESM10_ESM.xlsx-p_value-gene_b; 12967_2022_3424_MOESM10_ESM.xlsx-mean-gene_b
Caption: ligand–receptor interactions in various subclusters originating from ECCA tumor and paratumor tissues (Additional file **10**)  Additional file 10. Table S8. The receptor-ligand interactions
Genes (379): ACKR1, ACKR3, ACKR4, ADGRE5, ADGRG3, ADGRG5, ADGRV1, ADM, ADM2, ADRB2, AGER, AIMP1, ALB, ALCAM, ALOX5AP, ANGPT1, ANTXR1, APP, AREG, ARF1, ASGR1, AVPR2, AXL, BAG6, BMP2, BMP3, BMP4, BMP6, BMP7, BMP8A, BST2, C3AR1, C5AR1, C5AR2, CADM1, CALCR, CAMP, CCL11, CCL13, CCL14, CCL15, CCL17, CCL18, CCL19, CCL2, CCL20, CCL23, CCL26, CCL27, CCL28, CCL3, CCL3L3, CCL4, CCL4L2, CCL5, CCL7, CCL8, CCN3, CCR1, CCR10, CCR2, CCR3, CCR4, CCR5, CCR7, CCR8, CCR9, CD177, CD200R1, CD209, CD22, CD226, CD24, CD244, CD274, CD34, CD36, CD38, CD40LG, CD44, CD47, CD58, CD70, CD80, CD83, CD86, CD96, CEACAM6, CEACAM8, CELSR2, CELSR3, CKLF, CLEC2D, CLEC4M, CNR2, COLEC12, COPA, CR2, CSF1, CSF1R, CSF2, CSF3, CSF3R, CX3CL1, CXCL12, CXCL16, CXCL5, CXCL6, CXCL9, CXCR1, CXCR2, CXCR3, CXCR4, CXCR5, DAG1, DDR1, DLK1, DLL3, DLL4, DPP4, DSG2, EDA2R, EDAR, EFNA3, EFNA4, EFNA5, EFNB1, EFNB2, EFNB3, ENHO, ENTPD1, EPHA1, EPHA2, EPHA3, EPHA4, EPHA7, EPHB1, EPHB2, EPHB3, EPHB4, ERBB3, ERFE, ESAM, FAM3B, FAM3C, FAS, FASLG, FGF7, FGF9, FGFR1, FGFR2, FGFR4, FGFRL1, FLT1, FLT3LG, FLT4, FPR1, FPR2, FPR3, FZD1, FZD2, FZD3, FZD4, FZD5, FZD8, GAS6, GDF10, GDF11, GDF7, GHR, GHRL, GLG1, GNRHR, GPI, GPR101, GPR151, GPR152, GPRC5B, GPRC5D, GRIN2C, GRN, HAVCR2, HBEGF, HCRTR1, HEBP1, HGF, HLA-E, HRH1, ICOS, IDE, IGF1R, IGF2R, IGFLR1, IL10, IL11, IL13, IL15, IL15RA, IL16, IL17A, IL17C, IL17F, IL18, IL19, IL1A, IL1B, IL1RN, IL2, IL20, IL21, IL22, IL24, IL26, IL33, IL4, IL5, IL6, IL7, INHBA, INSL3, ITGAL, JAG1, JAG2, JAM3, KDR, KIR2DL1, KIR2DL3, KIR3DL1, KIR3DL2, KITLG, KLRC1, KLRC2, KLRF1, KLRG1, KLRK1, LCK, LDLR, LGR4, LGR6, LIF, LILRB1, LILRB2, LILRB4, LRP1, LSR, LTB, LTBR, MARCO, MC1R, MC4R, MC5R, MET, MICA, MICB, MIF, MRC1, MRC2, MRGPRX2, MS4A4A, MST1R, NAMPT, NCAM1, NCR3LG1, NECTIN1, NECTIN2, NECTIN3, NECTIN4, NETO2, NGFR, NMUR1, NOTCH1, NOTCH2, NOTCH3, NOTCH4, NPB, NPPC, NPR1, NPR2, NPR3, NPW, NRG1, NTRK1, OGN, OSM, P2RY6, PDCD1LG2, PDGFC, PDGFD, PDGFRB, PGF, PILRA, PLAUR, PLXND1, PRL, PRLR, PSAP, PTGER4, PTH2R, PTN, PTPRK, PTPRR, PTPRS, RAET1E, RAET1G, RARRES2, RETN, RIPK1, ROR1, ROR2, RPS19, RSPO3, RXFP1, RYK, SCGB3A1, SELE, SELL, SELPLG, SEMA3A, SEMA3C, SEMA3F, SEMA4C, SEMA4D, SEMA4G, SEMA6D, SEMA7A, SIGLEC1, SIGLEC10, SIRPA, SIRPG, SLAMF1, SLC1A5, SLC7A1, SMO, SORL1, SORT1, SPN, TEK, TGFBR3, TIGIT, TMEM219, TNF, TNFRSF10D, TNFRSF11A, TNFRSF12A, TNFRSF14, TNFRSF17, TNFRSF18, TNFRSF1A, TNFRSF1B, TNFRSF25, TNFRSF4, TNFRSF6B, TNFRSF9, TNFSF10, TNFSF11, TNFSF13, TNFSF13B, TNFSF8, TNFSF9, TYRO3, ULBP1, ULBP2, ULBP3, VEGFA, VEGFB, VIPR1, VIPR2, VSIR, VSTM1, VWF, WNT1, WNT3, WNT4, WNT5A, WNT7A, XCL1, XCL2, XPR1, YARS1
